Paper: PMC11655502
Gene lists read by software from the paper's tables and supplementary files (Rummagene). Names were converted to human gene symbols, whatever the organism studied; row order is not kept.

Column: fimmu-15-1516362.nxml-Table_1-Genes
Genes (5): RUNDC3B, DACH1, GAPDH, CACNA1D, STARD13
